Source: Rummagene, which extracts columns of genes from supplementary tables. Genes are given as human symbols even where the study used another organism, and not in the table's order.

Genes (7): IL12RB2, IL10RA, IL12A, IL12RB1, IL12B, IL10RB, IL10
Column: v1.xml-Table_3-Gene

Genes (5): IL10RA, IL12RB2, IL10RB, IL12B, IL12RB1
Column: v1.xml-Table_4-Gene

Paper: PMC3833442
